Source: Rummagene, which extracts columns of genes from supplementary tables. Genes are given as human symbols even where the study used another organism, and not in the table's order.

Genes (7): ACO2, BMAL1, CLOCK, CS, IDH3A, PER2, SDHA
Column: mmc1.docx-0-Table_S2_Primers_for_Real-time_PCR
Caption: Multimedia component 1

Paper: PMC9988696
